Gene lists read by software from the paper's tables and supplementary files (Rummagene). Names were converted to human gene symbols, whatever the organism studied; row order is not kept.

Genes (5): EGFR SETD2 SMAD4 ETV6 TP53
Column: fmed-12-1677737.nxml-Table_1-Gene

Genes (6): TP53 CDK12 POLD1 PBRM1 KRAS POLE
Column: fmed-12-1677737.nxml-Table_2-Biomarker

Paper: PMC12827508
